Paper: PMC11906354 (part 1 of 2)
Gene lists read by software from the paper's tables and supplementary files (Rummagene). Names were converted to human gene symbols, whatever the organism studied; row order is not kept.

Column: 41588_2025_2087_MOESM4_ESM.xlsx-ST2-Unnamed_9
Genes (16): ACSL1 ACTBL2 ADPRHL1 BAG3 CDKN1A GSC HSPB7 MYBPC3 PRKCA RNF207 SCAF11 SSPN STRN TBX3 XPO7 ZFYVE26

Column: 41588_2025_2087_MOESM4_ESM.xlsx-ST6-Unnamed_7
Genes (62): ACTBL2 ALPK3 ATXN2 BAG3 BHLHE41 CASQ2 CDKN1A CEP68 CLCNKA CRIM1 CRK DEFB136 DERL3 DNAJC18 FAAP20 FLNC FNDC3B FOXN3 GJA1 HLF IGF1R IGFBP3 KIAA1328 KIF20B KY LMF1 LRRC37A LSM3 MAP3K7 MAPRE2 MITF MLF1 MTCH2 MTSS1 MYH6 MYO18B MYOZ1 NCOA7 NEDD4L PLCG2 PLEC PLEKHA3 PLN POC1B-GALNT4 PRDX1 PRKCA PROM1 PTK2 RNF207 RPLP0 RSPH6A SLC30A2 SPATS2L SPON1 SREK1IP1 TBX20 TCAP TCF7L2 TFEB TNP1 VEGFA YIPF5

Column: 41588_2025_2087_MOESM4_ESM.xlsx-ST6-Unnamed_8
Genes (60): ADAMTS6 CASQ2 CCDC136 CDKN1A CEP68 CMIP CRIM1 DMWD DNAJC18 EPHB1 FAAP20 FDFT1 FKBP7 FNBP4 FNDC3B FOXN3 HEY2 HLF HSF2 HSPB7 IGF1R KANSL1 KIF20B LMF1 MAP3K7 MAPRE2 MCMBP MITF MTSS1 MYO18B MYO1C MYOZ1 NEDD4L NGDN NMB PGAP3 PLEC PLK2 POC1B PRKCA PROM1 PTK2 PXN RARRES1 RNF207 SH2B3 SLC35F1 SLC6A6 SMARCB1 SPATS2L SPON1 SSPN TBX20 TCF7L2 TESK2 TFEB TPGS2 TRIM63 VEGFA YIPF5

Column: 41588_2025_2087_MOESM4_ESM.xlsx-ST6-Unnamed_9
Genes (14): ALPK3 BAG3 CASQ2 FHOD3 FLNC MYBPC3 MYH7 PLN RRAS2 TMEM43 TRDN TRIM63 TTN VCL

Column: 41588_2025_2087_MOESM4_ESM.xlsx-ST8-Unnamed_1
Genes (41): ACTBL2 ADPRHL1 ADSL BAG3 CCT8 CDKN1A CEP68 COL4A2 ERI1 FBXO32 FNDC3B GMPR GSC HEY2 HLF HSPB7 LMF1 MAPRE2 MITF MLIP MTSS1 MYBPC3 NEDD4L PDE3A PGR PRKCA PROM1 PROX1 PTPN21 PXN RAPGEF1 RNF207 SIPA1L1 SLC1A3 SPATS2L SRL SSPN STRN SVIL TBX3 XPO7

Column: 41588_2025_2087_MOESM4_ESM.xlsx-ST11-Unnamed_4
Genes (65): ADAMTS7 ADPRHL1 ASIC4 BAG3 CASKIN1 CCDC136 CCDC141 CDKN1A CHPF CLCNKA COL4A2 CRHR1 DNAH1 E2F6 FAAP20 FBXO32 FHOD3 FNDC3B GIPC2 GMPR GTF2B HLF HSPB7 ICMT LMF1 LRP11 MAP3K7CL MAPRE2 MATR3 MITF MKRN2OS MLIP MZB1 NEDD4L PDE3A PGR PRKCA PROB1 PROM1 PTPN21 PXN RAPGEF1 RNF207 RPL22 RRAS2 RSPH6A SEC11A SFMBT1 SIPA1L1 SLC1A3 SMARCB1 SPATA24 SPATS2L SRL SSPN STRN SYNPO2L TMEM182 TMEM198 TNRC6B TRDN TSEN2 VTI1A XPO7 ZFYVE26

Column: 41588_2025_2087_MOESM4_ESM.xlsx-ST11-Unnamed_5
Genes (66): ADAMTS7 ADPRHL1 ASIC4 BAG3 CASKIN1 CCDC136 CCDC141 CDKN1A CHPF CLCNKA COL4A2 CRHR1 DNAH1 E2F6 FAAP20 FBXO32 FHOD3 FNDC3B GIPC2 GMPR GTF2B HLF HSPB7 ICMT LINC02210-CRHR1 LMF1 LRP11 MAP3K7CL MAPRE2 MATR3 MITF MKRN2OS MLIP MZB1 NEDD4L PDE3A PGR PRKCA PROB1 PROM1 PTPN21 PXN RAPGEF1 RNF207 RPL22 RRAS2 RSPH6A SEC11A SFMBT1 SIPA1L1 SLC1A3 SMARCB1 SPATA24 SPATS2L SRL SSPN STRN SYNPO2L TMEM182 TMEM198 TNRC6B TRDN TSEN2 VTI1A XPO7 ZFYVE26

Column: 41588_2025_2087_MOESM4_ESM.xlsx-ST12-Unnamed_3
Genes (493): ACOT7 ACSL5 ACTBL2 ACTN2 ACTR2 ADAMTS7 ADCY9 ADPRHL1 ADSL AFTPH AK5 ALPK2 ALPK3 ANXA13 AOX1 APOH ARHGAP27 ARHGAP42 ARHGEF19 ARL17A ARL6IP5 ATAD2 ATP4B ATP6V1F ATP8B1 BACH1 BAG3 BHLHE41 BLK BRICD5 BST1 BTBD18 C1QTNF8 C22orf15 C2orf69 C6orf89 CACNA1H CALCB CALU CAMK2G CAND2 CARS2 CASKIN1 CCDC136 CCDC141 CCDC174 CCT8 CD38 CDKN1A CEBPZ CEBPZOS CEP112 CEP68 CEP85L CFAP70 CFAP74 CHCHD10 CHCHD4 CHRNA3 CHRNA5 CHRNB4 CHTF18 CIMIP5 CLCNKA CLCNKB CLDN23 COL4A1 COL4A2 COPB1 COQ5 CORO7 CORO7-PAM16 COX11 CPLANE2 CPNE5 CRHR1 CTNNA1 CTNND1 CTSB CTSH CUL4A CYP2R1 DCUN1D2 DDHD1 DDT DDTL DEFB134 DEFB135 DEFB136 DERL3 DICER1 DMPK DMTN DMWD DNAH1 DNAJA3 DNAJB4 DNAJC18 DNASE1L2 DOK2 DYNLL1 E2F6 E4F1 ECD ECSCR EDARADD EIF2AK2 EIF3A EML5 ENTHD1 ERI1 ERO1A ERO1B FAAP20 FAM131C FAM167A FAM194C FAM78A FAM86B1 FAM90A11 FAM90A12 FAM90A24 FAM91A1 FBLIM1 FBXL5 FBXO32 FBXO46 FDFT1 FERMT2 FEZ2 FGF17 FGFBP1 FGFBP2 FHIP2B FHOD3 FKBP7 FLNC FMNL1 FNDC3B FOXA3 FRMD4B FTCDNL1 FUBP1 GABRD GARIN1B GBP1 GBP2 GBP3 GBP7 GCN1 GFRA2 GHSR GINM1 GIPC2 GLIS2 GLYCTK GMPR GNG13 GNPNAT1 GOLGA6L4 GPATCH11 GPR137C GPR153 GRAP2 GREB1 GRIP2 GRK1 GRK5 GRTP1 GSC GTF2B HDDC2 HEATR1 HEATR5B HEMK2 HES2 HES3 HEY2 HINT3 HLF HMOX2 HRURF HS2ST1 HSPB7 HYKK ICMT IL18RAP IL33R ING1 INO80C INPP5F IREB2 IRF5 ITIH4 KANSL1 KATNA1 KCNAB2 KCNK10 KCP KCTD18 KCTD20 KIAA1328 KLF6 KLHL31 KLHL38 KYAT3 L3MBTL2 LAMP1 LATS1 LGALS8 LMF1 LMOD3 LPIN1 LRP11 LRRC1 LRRC37A LRRC37A2 LSM3 LTN1 LYZL1 MAIP1 MALT1 MAP3K7CL MAPRE2 MAPT MCHR1 MCMBP MED27 MFHAS1 MIGA1 MITF MKRN2 MKRN2OS MLIP MLST8 MMD MMP11 MOCOS MORF4L1 MORN1 MRPS16 MRTFA MSI1 MSLN MT1HL1 MTR MTSS1 MYLIP MYOZ1 MZB1 NADK2 NAXD NCOA7 NDST2 NDUFAF7 NDUFB9 NEDD4L NEIL2 NEXN NHERF2 NIPBL NISCH NMB NOVA2 NPHP4 NPM2 NSMCE2 NT5DC2 NTAQ1 NTSR2 NUDT13 NUDT18 NUP43 OPN1SW OR10Q1 OR1S1 OR1S2 OR6Q1 OR9I1 OR9Q1 OR9Q2 PAIP2 PAM16 PCID2 PCMT1 PCNX1 PCTP PDE3A PDE3B PDE8A PDIA6 PEX10 PGP PGR PI16 PJVK PKD1 PKN2 PLA2G1B PLCH2 PLD1 PLEKHA3 PLEKHM1 PLN PLPP7 POFUT4 POMT1 PPARG PPIL1 PPM1M PRAG1 PRKAB1 PRKCA PRKCZ PRKRA PROB1 PROM1 PROX1 PRRC2B PRRT1B PSMA1 PSMA4 PSMC6 PTGFR PTPN14 PTPN21 PXN PXT1 QPCTL RAB1A RAB20 RAB26 RAB35 RAB44 RAET1E RAET1G RAF1 RANBP3L RAPGEF1 RASGRF1 RASSF8 RBMXL1 REEP4 RER1 RGS10 RNF139 RNF146 RNF207 RNF217 ROCK2 RPL22 RPL32 RPLP0 RPUSD1 RRAS2 RSPH6A RWDD2B RYR2 SACK1A SACK1F SEC11A SEC23IP SELENOF SELENOH SEMA3G SERPINA1 SERPINA11 SERPINA12 SERPINA2 SERPINA3 SERPINA4 SERPINA5 SERPINA9 SERTAD2 SESTD1 SGO2 SGSM3 SIPA1L1 SIRT4 SIX5 SKI SLC1A3 SLC1A4 SLC23A1 SLC28A1 SLC2A11 SLC35F1 SLC35G5 SLC66A3 SLC67A2 SLC6A6 SLC9A2 SLC9A4 SLC9D1 SLCO1B3 SLCO1B3-SLCO1B7 SLCO1C1 SMARCB1 SMIM33 SMIM36 SMYD2 SNRPD2 SOX8 SPATA24 SPATA7 SPATS2L SPEN SPMIP1 SPON1 SPPL2C SPRED2 SQLE SRARP SRL SRSF3 SSPN SSTR5 STAB1 STING1 STK38 STRN STXBP4 STYX SULT6B1 SVIL SYMPK SYNPO2L TAPT1 TATDN1 TBX3 TCF7L2 TECTB TFAP4 TFDP1 TIAL1 TIMP4 TINAG TMEM100 TMEM182 TMEM212 TMEM40 TMEM43 TMEM52 TNFRSF25 TNFSF10 TNPO3 TNRC6B TOM1L1 TPGS2 TRAF7 TRMT11 TSEN2 TTC8 TTN TWF2 TXNDC16 TYW2 TYW5 UCK1 ULBP2 USP16 USP17L3 USP17L8 USP33 USP54 VASN VIT VPREB3 VPS54 VTI1A WASHC5 WDR73 WDR82 WNT7A XPC XPO7 ZBED11 ZBTB17 ZC3H12D ZC3H14 ZDHHC6 ZHX1 ZHX1-C8orf76 ZNF24 ZNF396 ZNF397 ZNF572 ZNF592 ZNF70 ZNF705B ZSCAN2 ZSCAN30 ZZZ3

Column: 41588_2025_2087_MOESM4_ESM.xlsx-ST12-Unnamed_4
Genes (9): CPLANE2 FHIP2B GARIN1B MRTFA NTAQ1 PJVK SLC66A3 SRARP STING1

Column: 41588_2025_2087_MOESM4_ESM.xlsx-ST13-Unnamed_1
Genes (524): ABCA3 ACADM ACOT7 ACTBL2 ACTN2 ACTR2 ADAMTS1 ADAMTS5 ADAMTS7 ADAMTSL3 ADCY9 ADK ADPRHL1 ADSL AFTPH AGAP5 AGMAT AK5 AKAP13 AKR1E2 ALAS1 ALPK3 ANAPC16 ANKRD10 ANXA7 AOC2 AP3M1 APOH APP ARHGAP27 ARHGEF19 ARL17A ARL17B ARL6IP5 ASCC1 ATF4 ATP5PF ATP6V0C ATP6V1F ATXN1 AXIN2 BACH1 BAG3 BAP1 BCR BECN1 BHLHE41 BNC1 BRD8 BRICD5 BTBD10 C18orf21 C22orf15 C2orf69 CALCA CALCB CALU CAMK2G CASKIN1 CASP9 CCDC136 CCDC141 CCDC8 CCT8 CD38 CD83 CDC23 CDC27 CDKN1A CELF4 CEP112 CEP68 CEP85L CFAP70 CHCHD1 CHCHD10 CHCHD4 CHD5 CHRNA3 CHRNA5 CHRNB4 CIMIP5 CLCA1 CLCA2 CLCNKA CLCNKB CLDN23 CLRN2 COL4A1 COL4A2 COMTD1 COPB1 COX11 CPLANE2 CPNE5 CRHR1 CTNNA1 CTSB CXXC5 CYP2R1 CYSTM1 CYYR1 DCBLD1 DCUN1D2 DDI2 DEFB130B DEFB134 DEFB135 DEFB136 DERL3 DMPK DMTN DMWD DNAH1 DNAJB4 DNAJB7 DNAJC18 DNAJC21 DNAJC9 DNASE1L2 DOK2 DRICH1 DTNBP1 E2F6 E4F1 ECD ECI1 ECSCR EFCAB11 EGR1 EIF2AK2 EIF3A ELP2 EML2 EML5 EOGT EPHA2 ERCC1 ERI1 ETAA1 ETF1 FAAP20 FAM131C FAM149B1 FAM78A FAM86B1 FAM91A1 FBLIM1 FBXO32 FBXO46 FDFT1 FERMT2 FGF17 FGFBP1 FGFBP2 FHIP2B FHOD3 FKRP FLNC FNDC3B FOSB FOXA3 FOXP1 FTCDNL1 FUBP1 GABPA GABRD GALC GALNT1 GAPT GARIN1B GBP1 GBP2 GBP3 GBP4 GBP5 GBP6 GBP7 GCN1 GFRA2 GHSR GINM1 GIPC2 GIPR GLIS2 GLYCTK GMPR GNL3 GNPNAT1 GOLGA6L4 GOPC GPATCH11 GPR153 GPR65 GREB1 GRIK1 GRK5 GRTP1 GSC GTF2B HABP2 HCRTR2 HDDC2 HEATR1 HEATR5B HEMK2 HES3 HEY2 HINT3 HLF HNRNPLL HR HRK HS2ST1 HSPB7 ICMT INPP5F INTS10 IRF2BP1 IRF5 ITIH1 ITIH3 ITIH4 ITPR2 KANSL1 KATNA1 KCNK10 KCTD18 KCTD3 KIAA1328 KIF20A KLHL25 KLHL38 KYAT3 LAMP1 LATS1 LGALS8 LMF1 LMO4 LRP11 LRRC37A LRRC37A2 LRRC8B LRRC8C LRRTM2 LSM3 LTN1 LYZL1 MAIP1 MAP3K7CL MAPRE2 MAPT MATR3 MCHR1 MCM9 MCMBP MCU MED27 MEIOSIN MFHAS1 MGAT3 MIEF1 MIF MIGA1 MITF MKRN2 MKRN2OS MLIP MLST8 MMD MMP11 MOCOS MORF4L1 MORN1 MRPS16 MRTFA MSI1 MSS51 MTR MTSS1 MUSTN1 MYL4 MYLIP MYOZ1 MYPOP MZB1 NADK2 NANOS1 NANOS2 NCOA7 NDST2 NDUFB9 NEDD4L NEIL2 NEK4 NEXN NHERF2 NIN NISCH NMB NOVA2 NPM2 NPW NRDE2 NSF NT5DC2 NTAQ1 NTHL1 NUDT13 NUP214 NUP43 OIT3 OPN1SW P4HA1 PAIP2 PBRM1 PCMT1 PCTP PDE3A PDE3B PDE8A PGP PGR PHF7 PKD1 PKN2 PLA2G12B PLA2G1B PLAU PLD1 PLEKHA1 PLEKHM1 PLEKHM2 PLK2 PLN POC1A POFUT4 POMT1 PPIL4 PPM1M PPM1N PPP3CB PRDX3 PRKCA PRKCD PRKCZ PROB1 PROM1 PROX1 PSAP PSMA1 PSMA4 PSME3 PTH PTPN14 PTPN21 PXN QDPR QPCTL RAB1A RAB26 RAB35 RAB3C RAB44 RAET1E RAET1G RAET1L RAF1 RAPGEF1 RASSF8 RBMXL1 RBSN RFT1 RGL4 RGS10 RGS6 RNF139 RNF146 RNF207 RNF217 RNFT2 RNPS1 ROCK2 RPL22 RPLP0 RPRD1A RPRML RPS19BP1 RPS6KC1 RRAS2 RSPH6A RTN2 RWDD2B SEC11A SEC23IP SEC24C SELENOF SEMA3G SESTD1 SFMBT1 SFXN4 SGO2 SGSM3 SH3GL3 SH3GLB1 SIL1 SIPA1L1 SIRT4 SIX5 SKI SLC1A3 SLC1A4 SLC23A1 SLC25A34 SLC28A1 SLC2A11 SLC35F1 SLC35G5 SLC66A3 SLC67A2 SLC6A6 SLC9A2 SLC9D1 SMARCB1 SNRPD2 SOX6 SOX8 SPATA24 SPATA32 SPATA7 SPATS2L SPEN SPPL2C SPRED2 SPRING1 SQLE SRARP SRL SRSF3 SSPN SSTR5 ST13 ST6GALNAC3 ST6GALNAC5 STAB1 STH STIMATE STIMATE-MUSTN1 STING1 STK38 STRN STRN4 STXBP4 STYX SVIL SYMPK SYNGR3 SYNPO2L TAB1 TAPT1 TATDN1 TDP1 TFAP4 TIAL1 TIMP4 TLR9 TMEM100 TMEM182 TMEM212 TMEM43 TMEM82 TNKS TNNC1 TNPO3 TNRC6B TOM1L1 TPD52L1 TPGS2 TRAF7 TRDN TRMT11 TSC2 TSEN2 TTC8 TTN TWF2 TYW2 TYW5 UBA3 UBE2D2 UCK1 ULBP1 ULBP2 UQCC5 USP16 USP33 USP54 VCL VDAC2 VIT VPREB3 VTI1A WASHC5 WDR73 WDR82 WNT3 WNT9B XPC XPNPEP3 XPO7 ZBTB17 ZC3H12D ZC3H14 ZNF24 ZNF396 ZNF397 ZNF572 ZNF592 ZNF598 ZNF70 ZSCAN2 ZSCAN30 ZSWIM8 ZZZ3

Column: 41588_2025_2087_MOESM4_ESM.xlsx-ST13-Unnamed_2
Genes (524): ABCA3 ACADM ACOT7 ACTBL2 ACTN2 ACTR2 ADAMTS1 ADAMTS5 ADAMTS7 ADAMTSL3 ADCY9 ADK ADPRHL1 ADSL AFTPH AGAP5 AGMAT AK5 AKAP13 AKR1E2 ALAS1 ALPK3 ANAPC16 ANKRD10 ANXA7 AOC2 AP3M1 APOH APP ARHGAP27 ARHGEF19 ARL17A ARL17B ARL6IP5 ASCC1 ATF4 ATP5PF ATP6V0C ATP6V1F ATXN1 AXIN2 BACH1 BAG3 BAP1 BCR BECN1 BHLHE41 BNC1 BRD8 BRICD5 BTBD10 C18orf21 C22orf15 C2orf69 CALCA CALCB CALU CAMK2G CASKIN1 CASP9 CCDC136 CCDC141 CCDC8 CCT8 CD38 CD83 CDC23 CDC27 CDKN1A CELF4 CEP112 CEP68 CEP85L CFAP70 CHCHD1 CHCHD10 CHCHD4 CHD5 CHRNA3 CHRNA5 CHRNB4 CIMIP5 CLCA1 CLCA2 CLCNKA CLCNKB CLDN23 CLRN2 COL4A1 COL4A2 COMTD1 COPB1 COX11 CPLANE2 CPNE5 CRHR1 CTNNA1 CTSB CXXC5 CYP2R1 CYSTM1 CYYR1 DCBLD1 DCUN1D2 DDI2 DEFB130A DEFB134 DEFB135 DEFB136 DERL3 DMPK DMTN DMWD DNAH1 DNAJB4 DNAJB7 DNAJC18 DNAJC21 DNAJC9 DNASE1L2 DOK2 DRICH1 DTNBP1 E2F6 E4F1 ECD ECI1 ECSCR EFCAB11 EGR1 EIF2AK2 EIF3A ELP2 EML2 EML5 EOGT EPHA2 ERCC1 ERI1 ETAA1 ETF1 FAAP20 FAM131C FAM149B1 FAM78A FAM86B1 FAM91A1 FBLIM1 FBXO32 FBXO46 FDFT1 FERMT2 FGF17 FGFBP1 FGFBP2 FHIP2B FHOD3 FKRP FLNC FNDC3B FOSB FOXA3 FOXP1 FTCDNL1 FUBP1 GABPA GABRD GALC GALNT1 GAPT GARIN1B GBP1 GBP2 GBP3 GBP4 GBP5 GBP6 GBP7 GCN1 GFRA2 GHSR GINM1 GIPC2 GIPR GLIS2 GLYCTK GMPR GNL3 GNPNAT1 GOLGA6L4 GOPC GPATCH11 GPR153 GPR65 GREB1 GRIK1 GRK5 GRTP1 GSC GTF2B HABP2 HCRTR2 HDDC2 HEATR1 HEATR5B HEMK2 HES3 HEY2 HINT3 HLF HNRNPLL HR HRK HS2ST1 HSPB7 ICMT INPP5F INTS10 IRF2BP1 IRF5 ITIH1 ITIH3 ITIH4 ITPR2 KANSL1 KATNA1 KCNK10 KCTD18 KCTD3 KIAA1328 KIF20A KLHL25 KLHL38 KYAT3 LAMP1 LATS1 LGALS8 LMF1 LMO4 LRP11 LRRC37A LRRC37A2 LRRC8B LRRC8C LRRTM2 LSM3 LTN1 LYZL1 MAP3K7CL MAPRE2 MAPT MATR3 MCHR1 MCM9 MCMBP MCU MED27 MFHAS1 MGAT3 MIEF1 MIF MIGA1 MITF MKRN2 MKRN2OS MLIP MLST8 MMD MMP11 MOCOS MORF4L1 MORN1 MRPS16 MRTFA MSI1 MSS51 MTR MTSS1 MUSTN1 MYL4 MYLIP MYOZ1 MYPOP MZB1 NADK2 NANOS1 NANOS2 NCOA7 NDST2 NDUFB9 NEDD4L NEIL2 NEK4 NEXN NHERF2 NIN NISCH NMB NOVA2 NPM2 NPW NRDE2 NSF NT5DC2 NTAQ1 NTHL1 NUDT13 NUDT18 NUP214 NUP43 OIT3 OPN1SW P4HA1 PAIP2 PBRM1 PCMT1 PCTP PDE3A PDE3B PDE8A PGP PGR PHF7 PKD1 PKN2 PLA2G12B PLA2G1B PLAU PLD1 PLEKHA1 PLEKHM1 PLEKHM2 PLK2 PLN POC1A POFUT4 POMT1 PPIL4 PPM1M PPM1N PPP3CB PRAG1 PRDX3 PRKCA PRKCD PRKCZ PROB1 PROM1 PROX1 PSAP PSMA1 PSMA4 PSME3 PTH PTPN14 PTPN21 PXN QDPR QPCTL RAB1A RAB26 RAB35 RAB3C RAB44 RAET1E RAET1G RAET1L RAF1 RAPGEF1 RASSF8 RBMXL1 RBSN RFT1 RGL4 RGS10 RGS6 RNF139 RNF146 RNF207 RNF217 RNFT2 RNPS1 ROCK2 RPL22 RPLP0 RPRD1A RPRML RPS19BP1 RPS6KC1 RRAS2 RSPH6A RTN2 RWDD2B SEC11A SEC23IP SEC24C SELENOF SEMA3G SESTD1 SFMBT1 SFXN4 SGO2 SGSM3 SH3GL3 SH3GLB1 SIL1 SIPA1L1 SIRT4 SIX5 SKI SLC1A3 SLC1A4 SLC23A1 SLC25A34 SLC28A1 SLC2A11 SLC35F1 SLC35G5 SLC66A3 SLC67A2 SLC6A6 SLC9A2 SLC9D1 SMARCB1 SNRPD2 SOX6 SOX8 SPATA24 SPATA32 SPATA7 SPATS2L SPEN SPPL2C SPRED2 SPRING1 SQLE SRARP SRL SRSF3 SSPN SSTR5 ST13 ST6GALNAC3 ST6GALNAC5 STAB1 STH STIMATE STIMATE-MUSTN1 STING1 STK38 STRN STRN4 STXBP4 STYX SVIL SYMPK SYNGR3 SYNPO2L TAB1 TAPT1 TATDN1 TDP1 TFAP4 TIAL1 TIMP4 TLR9 TMEM100 TMEM182 TMEM212 TMEM43 TMEM82 TNKS TNNC1 TNPO3 TNRC6B TOM1L1 TPD52L1 TPGS2 TRAF7 TRDN TRMT11 TSC2 TSEN2 TTC8 TTN TWF2 TYW2 TYW5 UBA3 UBE2D2 UCK1 ULBP1 ULBP2 UQCC5 USP16 USP33 USP54 VCL VDAC2 VIT VPREB3 VTI1A WASHC5 WDR73 WDR82 WNT3 WNT9B XPC XPNPEP3 XPO7 ZBTB17 ZC3H12D ZC3H14 ZNF24 ZNF396 ZNF397 ZNF572 ZNF592 ZNF598 ZNF70 ZSCAN2 ZSCAN30 ZSWIM8 ZZZ3

Column: 41588_2025_2087_MOESM4_ESM.xlsx-ST14-Supplementary_Table_14_TWAS_in_cardiac_tissue_left_ventricle_atrial_appendage_using_S-MultiXcan_GTEx_V8
Genes (1448): A1BG A2M ABCC5 ABCD2 ABCF2 ABHD16A ABHD2 ABHD8 ABITRAM ABLIM2 ABRAXAS2 ACBD4 ACKR2 ACOT1 ACP2 ACSF3 ACSL5 ACSS2 ACTN2 ACYP1 ADAM28 ADAM32 ADAM33 ADAMTS7 ADAMTSL4 ADH5 ADPRHL1 ADSL AFMID AGAP5 AHR AIP AK4 AK6 AKAP13 AKAP6 AKT2 AKTIP ALAS1 ALDH5A1 ALKBH5 ALPK3 ANAPC13 ANK3 ANKDD1A ANKLE1 ANKRD12 ANKRD13B ANKRD17 ANKRD2 ANKRD36C ANKRD40 ANKRD44 ANKRD9 ANTXRL AOAH AP2S1 AP5Z1 APC APOA4 APOBEC3G ARFGAP3 ARHGAP1 ARHGAP17 ARHGAP19 ARHGAP27 ARHGAP42 ARHGEF10 ARHGEF12 ARHGEF19 ARHGEF2 ARHGEF3 ARHGEF39 ARHGEF4 ARHGEF5 ARID2 ARL1 ARL17A ARL17B ARL6IP1 ARL6IP5 ARL8A ARMC6 ARMC8 ARMH3 ARPC4 ARPC5 ART3 ASB1 ASIC1 ASS1 ATF1 ATF4 ATF5 ATF7 ATG5 ATP13A3 ATP1B1 ATP2C1 ATP6V1F B9D1 BABAM1 BACC1 BACH1 BAD BAG6 BAIAP2 BAK1 BAZ2A BCAR1 BEAN1 BEND5 BHLHE41 BICC1 BLACAT1 BLK BLVRA BMP4 BMS1 BNIPL BOD1 BOP1 BSG BTAF1 BTBD1 BTBD10 BTD BTN3A1 BTRC C10orf62 C11orf24 C11orf52 C11orf98 C12orf43 C18orf21 C19orf38 C1GALT1 C1QL3 C1QTNF4 C1orf122 C1orf174 C1orf226 C20orf203 C2orf15 C3orf18 C5orf47 C7orf25 C8orf48 CABCOCO1 CACNA1D CACNA2D2 CACNB4 CACUL1 CACYBP CALM1 CAPN11 CAPS CAPZA2 CASQ2 CATSPERZ CBR1 CBR3 CC2D2A CCDC136 CCDC141 CCDC163 CCDC17 CCDC194 CCDC54 CCDC7 CCDC85A CCDC88B CCDC9 CCDC92 CCL13 CCL26 CCND2 CCNI CCNT2 CCNY CCPG1 CD180 CD28 CD300C CD302 CD79B CDC26 CDC27 CDC42 CDC50B CDC5L CDH13 CDH17 CDK5RAP1 CDKL1 CDKN1A CDKN2D CDKN3 CDV3 CEACAM19 CEBPZOS CELA2A CELA2B CEND1 CEP63 CEP72 CERKL CERS5 CFAP20 CFAP263 CFAP43 CFAP61 CFAP68 CFAP96 CGB7 CHCHD4 CHD1L CHMP4C CHPF CHRAC1 CHRNA5 CHRNB1 CHST6 CHST9 CIB1 CILP CIT CIZ1 CLCNKA CLCNKB CLDN12 CLDN20 CLDN23 CLDND1 CLEC11A CLGN CLHC1 CLMP CLN3 CLOCK CMKLR1 CMTM3 CMYA5 CNGA4 CNOT11 CNOT8 CNTFR CNTLN CNTN6 COG5 COL18A1 COL4A2 COL5A2 COMMD5 COMTD1 COPRS COPZ2 COQ7 COX14 COX16 COX19 COX20 CP CPLANE2 CPN2 CPNE3 CPSF3 CPT1C CRACR2B CRIP3 CRIPTO CRMP1 CRYGD CSK CSNK1G1 CSRNP2 CTIF CTNNAL1 CTSB CTSC CTSH CTSW CUL1 CXCL12 CYB5D1 CYP1A1 CYP2C8 CYP2R1 CYP4F11 CYP4F12 CYP8B1 DAG1 DAPK3 DCAF15 DCAF6 DCBLD2 DCK DDB2 DDHD2 DDI2 DDX10 DDX23 DDX28 DDX42 DDX52 DEF8 DEPDC7 DERL3 DES DGAT1 DGKB DGKG DHDH DHFR2 DHODH DHTKD1 DHX36 DIP2B DKK1 DLEU7 DLG5 DMPK DMTN DMWD DNAAF4 DNAH1 DNAI3 DNAI4 DNAJB7 DNAJC11 DNAJC15 DNAJC18 DNASE1L2 DOT1L DPH3 DPP10 DPYSL2 DTX4 DUS2 DUSP3 DUSP5 DYM DYNC1LI2 DYNLRB1 DYNLT5 DYSF DZIP1L E2F6 ECE1 ECHS1 ECI1 ECM1 EDARADD EDC4 EDEM2 EEF1D EEF1G EFNB3 EHMT2 EID2B EIF1B EIF2AK2 EIF2B2 EIF4ENIF1 ELF1 ELMO2 ELMOD2 ELOVL6 EMB ENOSF1 ENPEP ENTR1 EOGT EPAS1 EPB41 EPB41L5 EPC1 EPHA1 EPHA2 EPHB1 EPM2AIP1 EPN1 ERBB2 ERICH4 ERO1B ESRP2 ESRRB ESS2 ETFBKMT EVI5L EXOC1 EXOC6B EXOC7 EXOG EXOSC3 FAABTP FAAP20 FABP2 FAM110A FAM110D FAM111A FAM117B FAM131C FAM171A1 FAM20B FAM222A FAM234A FAM237A FAM237B FAM240C FAM47E FAM76A FAM78A FARS2 FBLN5 FBXO11 FBXO22 FBXO27 FBXO32 FBXW4 FCAR FDPS FDXACB1 FEM1A FEN1 FERMT1 FERMT2 FES FGF1 FGFR1 FGFR3 FGL2 FHIP2B FHOD3 FIBP FKBP2 FKBP7 FLI1 FMC1 FMNL1 FMNL2 FNDC3B FNIP2 FOLH1 FOXF1 FOXN3 FOXRED1 FPGS FRMD4B FRRS1 FRRS1L FUOM FYRD1 FZD2 GABARAPL1 GABRP GALC GALK2 GANAB GAPDH GAR1 GARNL3 GATAD2B GBA1 GCNT2 GCSH GDE1 GDPD3 GDPD4 GDPGP1 GET1 GFI1 GFM1 GGT7 GINM1 GLB1L2 GLIPR2 GLT8D2 GNA13 GNAI1 GNB4 GNG5 GNGT2 GNRHR GOLGA6L4 GOLPH3 GON4L GOPC GORAB GOSR2 GPATCH11 GPC2 GPC6 GPN2 GPR132 GPR153 GPR156 GPR157 GPR22 GPR65 GPR88 GPX1 GPX3 GRAMD1B GRAP GRB7 GRN GSC GSTT2B GTF2A2 GTSF1 GVQW3 GXYLT1 GYG1 H2AX H3C1 H4C9 HACL1 HAGHL HBP1 HCFC2 HCN3 HCRTR1 HEATR1 HEATR5B HELZ HEMK1 HEMK2 HEY2 HFE HHATL HIGD1A HIKESHI HINT3 HIPK3 HIPK4 HLA-DPA1 HLCS HLF HLTF HNRNPU HOOK3 HOXA3 HOXC5 HOXC6 HOXD8 HPCAL4 HSD17B11 HSD17B14 HSF1 HSP90B1 HSPA4 HSPB2 HSPB7 HSPB8 HSPBP1 HYAL1 HYAL2 IBA57 ICAM1 IDH1 IFI6 IFNAR1 IFRD2 IFT140 IFT54 IFT70A IFT81 IFT88 IGFALS IGFBP4 IGHMBP2 IGSF11 IGSF6 IKZF3 IL17D IL4R ILF3 INHA INKA1 INPP5F INPP5K INTS7 IP6K3 IQANK1 IQCH IQSEC3 ISY1 ITGA7 ITGB3 ITGBL1 ITIH3 ITPR3 JPH2 KANSL1 KAT5 KATNB1 KBTBD12 KBTBD3 KCNA2 KCNA3 KCNA4 KCNAB1 KCND3 KCNJ11 KCNJ12 KCNK3 KCNK7 KCNMA1 KCNS3 KCP KCTD20 KCTD4 KCTD7 KCTD9 KDELR2 KDF1 KDM2B KDM6B KIF15 KIF16B KIF1C KIF21A KIRREL3 KLHDC8B KLHL27 KLHL40 KLRG1 KPNA4 KRR1 KRT23 KY L3MBTL1 LATS1 LBHD1 LBR LDB3 LEFTY1 LEFTY2 LETM2 LETMD1 LGALS3BP LGALS7B LGR4 LIMA1 LLGL2 LMF1 LOXL2 LPAR3 LPCAT2 LPL LRIF1 LRIT3 LRMDA LRP2BP LRP5 LRRC37A LRRC43 LRRC61 LSM1 LSM14B LSM4 LSMEM2 LTBP3 LUC7L2 LUC7L3 LUM LURAP1L LY6G5C LYN LYPLAL1 LYRM4 LYSMD2 LYST MACROH2A1 MAD1L1 MADCAM1 MADD MAEA MAFG MAN2B1 MAP1LC3A MAP3K1 MAP3K10 MAP3K11 MAP3K2 MAP3K3 MAP4 MAPT MARCHF3 MARCHF5 MARK3 MARVELD2 MAST2 MCL1 MECR MEIOB MEIOSIN METTL16 METTL21A METTL2B METTL4 MFHAS1 MFSD1 MGAT4A MGRN1 MGST3 MIA2 MICB MICOS10 MINDY4 MLF1 MLH1 MLST8 MLXIP MMADHC MMP1 MMP11 MMP15 MMP25 MNS1 MOB1B MOCOS MORC2 MPDU1 MPEG1 MPPED2 MRAS MRE11 MRGPRF MROH6 MRPL38 MRPL55 MRPS14 MRPS16 MRPS21 MRPS22 MRPS33 MRPS5 MRTFA MS4A14 MSH4 MSH6 MSI1 MSRA MST1 MST1R MT1H MT1M MTCL1 MTHFR MTMR9 MTSS1 MUSTN1 MUTYH MVB12A MVK MXRA7 MYBPH MYDGF MYF6 MYH7B MYL4 MYL6 MYO9B MYOZ1 MYOZ2 N4BP2 NAA60 NAB1 NACA NACAD NAE1 NAGPA NAT8 NAXD NCEH1 NCK2 NCLN NDUFS7 NDUFV2 NEFH NEIL2 NEK11 NEK4 NEK8 NET1 NFATC2 NFATC2IP NFATC3 NGDN NGRN NHERF2 NIBAN2 NIM1K NISCH NKTR NLRC3 NLRC5 NMB NNT NOD2 NOS1AP NOVA1 NPC1 NPIPA1 NPPB NR1H3 NR2C2 NRAP NRN1L NSD3 NSF NSMCE3 NSUN3 NT5C3A NT5DC3 NTAN1 NTAQ1 NTNG1 NUBP1 NUBP2 NUDCD2 NUDT12 NUDT13 NUFIP1 NUPR1 NUTF2 NUTM2A OCA2 OGG1 OIT3 OLFM2 OPN4 OR2W3 OR5K2 ORMDL3 OSBPL10 OSBPL11 OSER1 OSR1 P2RX4 PAAF1 PANX1 PARD3 PATL1 PBLD PCBP1 PCDHB3 PCDHGA11 PCDHGB1 PCDHGB5 PCDHGB6 PCNX3 PCP4L1 PCSK2 PCSK4 PDCD6 PDE8A PDLIM1 PDLIM3 PDPK1 PDZK1IP1 PDZRN3 PENK PEPD PEX5 PGAP1 PGAP3 PHACTR1 PHACTR4 PHETA1 PHF10 PHLDA1 PHPT1 PIAS2 PIERCE2 PIGH PIGP PIGU PIGV PIGX PIK3R4 PIKFYVE PIM1 PINX1 PIWIL4 PJVK PKP2 PLD3 PLD6 PLEC PLEKHA3 PLEKHA4 PLEKHA6 PLEKHM2 PLN PLPP5 PLVAP PMEPA1 PNKD PNMT PNN POC1A POC1B PODNL1 POFUT4 POLDIP2 POLK POLR2A POLR3D POLR3K POM121C POMT1 POPDC1 POPDC3 PPARGC1B PPCDC PPIL4 PPM1M PPP1R13L PPP1R14B PPP1R15A PPP1R18 PPP1R1A PPP1R21 PPP1R7 PPP2R1B PPP2R5A PPP3CC PRAG1 PRDX1 PRDX3 PRICKLE1 PRKAB2 PRKCA PRKCH PRKD3 PRKRA PRMT6 PROB1 PROCR PROM1 PROM2 PRPF4 PRPSAP2 PRRX1 PRSS3 PRX PSENEN PSMG1 PTCH1 PTGR1 PTHLH PTPN12 PTPN21 PTPN5 PTPRB PTPRC PTPRE PTRH1 PUS1 PWP2 PWWP2A PWWP3A PXN PXT1 PYHIN1 QPCT QSER1 QSOX1 RAB11FIP2 RAB11FIP5 RAB15 RAB37 RAB40B RAB40C RAB5A RAB5B RABGAP1 RAD18 RAD9B RAET1E RAET1G RAG1 RAMAC RANBP3 RAPGEF1 RARRES1 RASA3 RASGEF1C RASGRP3 RASL11B RBAK RBM4B RBM5 RBM6 RCHY1 RDH5 REEP3 REEP6 REG1A REM1 RER1 REX1BD RFT1 RFTN2 RFX8 RGL4 RGS10 RGS11 RHOBTB2 RHOG RHPN2 RILPL2 RIPK1 RIPK2 RMC1 RMI2 RMND1 RNASEH2C RNF123 RNF139 RNF149 RNF150 RNF167 RNF169 RNF170 RNF185 RNF215 RNF34 RNF6 RNFT1 RNH1 ROBO4 ROM1 RPAP2 RPF1 RPF2 RPL3 RPL4 RPP30 RPS15A RPS16 RPS27A RPS3 RPS6KA4 RPS6KL1 RPS7 RPUSD4 RRAS2 RSPH14 RSPO3 RSRC1 RTN4 RTN4RL1 RUSC1 RUSC2 S100A3 SACK1B SASH1 SAT2 SBF2 SBNO1 SCAMP3 SCAMP5 SCGB3A1 SCOC SCUBE2 SCYL3 SDR39U1 SEC11A SEC23IP SEC24C SEC24D SEC62 SECISBP2L SELENOM SEMA3A SEMA3B SEMA3F SEMA4A SEMA4B SEMA4D SENP3 SENP6 SENP8 SEPTIN2 SERP1 SERPINF2 SETBP1 SETD4 SETD9 SEZ6L SFI1 SFMBT1 SGF29 SGIP1 SH2D7 SH3BGR SHCBP1 SHOC2 SIAH2 SIL1 SIM2 SIRAL1 SIX5 SKA2 SKI SLC16A3 SLC17A9 SLC19A1 SLC19A3 SLC1A3 SLC1A5 SLC22A7 SLC23A1 SLC25A24 SLC25A39 SLC25A51 SLC29A4 SLC2A12 SLC30A2 SLC35A3 SLC35D4 SLC35F1 SLC35H1 SLC41A1 SLC44A1 SLC44A2 SLC6A6 SLC7A5 SLC7A6 SLC7A8 SLC7A9 SLC8A2 SLC9A3 SLFN12 SLFN5 SLITRK6 SMAD3 SMARCA4 SMARCAD1 SMARCB1 SMARCD2 SMARCD3 SMIM43 SMTN SNAP91 SNCB SNN SNORC SNRPA SNRPA1 SNTB2 SOCS6 SORBS3 SOST SOX8 SP3 SPA17 SPATA1 SPATA24 SPATA4 SPATS2L SPCS2 SPMIP8 SPNS1 SPON1 SPPL2A SPPL2B SPRY4 SPTB SPTBN5 SQLE SRARP SRL SRP19 SRSF3 SSPN SSR1 ST13 ST6GAL1 STAB1 STAC3 STARD13 STBD1 STEAP1 STIMATE STING1 STK10 STK40 STKLD1 STON1 STON2 STRN STT3B STX19 STX3 SUCLA2 SUCLG1 SUGP2 SULT1A2 SULT1C4 SUMO4 SURF1 SV2B SYMPK SYNM SYNPO2L SYT11 SZRD1 TAB2 TACR2 TADA3 TAGLN3 TAL1 TAMM41 TANC1 TAOK1 TAPBP TARS2 TBC1D2 TBC1D32 TBC1D8 TBCB TBCD TBX20 TCEA3 TCN1 TCP1 TCP11L1 TDG TEAD3 TECRL TEDC1 TEKTIP1 TELO2 TENM2 TENM4 TENT4A TESK2 TEX52 TFB1M TFCP2L1 TIAL1 TIGD5 TIGD7 TIMM50 TIMM8B TIMP2 TIPARP TIRAP TLE2 TLR5 TLR9 TM4SF1 TM6SF1 TMED3 TMEM106C TMEM150C TMEM151A TMEM167A TMEM168 TMEM176B TMEM182 TMEM184A TMEM198 TMEM200B TMEM204 TMEM216 TMEM245 TMEM256 TMEM43 TMEM69 TMEM70 TMEM97 TNFRSF11A TNFRSF19 TNFSF12 TNFSF13 TNN TNNC1 TNNT1 TNPO3 TNS2 TP53I13 TP53INP1 TPD52L2 TPGS1 TPGS2 TRAPPC12 TRAPPC6B TRDN TRIL TRIM11 TRIM2 TRIM63 TRIM65 TRMT44 TROAP TRPC4AP TRPM7 TSC2 TSLIG2 TSPAN2 TTC16 TTC3 TTC8 TTC9 TTC9B TTF2 TTN TTYH2 TUFM TULP4 TWF2 TXNDC11 TYK2 TYRP1 TYW2 U2AF1L4 U2AF2 UBA7 UBASH3A UBE2D3 UBE2I UBE2K UBE2L3 UBE2R2 UBE3B UBE4B UBR1 UBR3 UBR4 UCN UQCC1 UQCC5 USP25 USP31 USP4 USP53 UST UTP18 UTP3 UTP6 VASH1 VASN VCL VCPKMT VEGFC VMA12 VMAC VPREB3 VPS13A VPS52 VSX1 VWA5A VWA7 WAC WARS2 WDR11 WDR19 WDR27 WDR46 WDR73 WDR81 WDR82 WDR83OS WDR90 WDR91 WHAMM WIPF1 WNK2 WNT3 WT1 WTAP WWOX XKR6 XPC XPO1 XPO4 XPO7 XRCC4 XRN1 YBX3 YES1 YY1AP1 ZBTB17 ZBTB26 ZBTB32 ZBTB44 ZBTB5 ZC3H14 ZDHHC11 ZFP36L1 ZFP62 ZFYVE16 ZFYVE26 ZNF10 ZNF12 ZNF14 ZNF160 ZNF165 ZNF169 ZNF202 ZNF208 ZNF229 ZNF253 ZNF257 ZNF280D ZNF287 ZNF34 ZNF347 ZNF385C ZNF396 ZNF408 ZNF415 ZNF429 ZNF480 ZNF527 ZNF552 ZNF569 ZNF587 ZNF592 ZNF611 ZNF624 ZNF644 ZNF652 ZNF664 ZNF676 ZNF70 ZNF704 ZNF708 ZNF726 ZNF772 ZNF783 ZNF839 ZNF98 ZNHIT6 ZNRD2 ZNRF3 ZRANB1 ZSCAN30 ZSWIM5 ZSWIM8 ZWINT ZYX
